Paper: PMC6016874
Gene lists read by software from the paper's tables and supplementary files (Rummagene). Names were converted to human gene symbols, whatever the organism studied; row order is not kept.

Column: 10020_2018_Article_12.nxml--Target_gene
Caption: MiR-**2**  The target genes of miR-296 and its roles in atherosclerosisHGS?NUMBLIKBKESOCS-2ScribICAM-1CX3CR1MDR1WNK4p21WAF1p53p27PTENNGFRCaspase-8
Genes (10): IKBKE, NUMBL, NGFR, SOCS2, PTEN, HGS, ICAM1, WNK4, TCEAL1, CX3CR1
